Source: Rummagene, which extracts columns of genes from supplementary tables. Genes are given as human symbols even where the study used another organism, and not in the table's order.

Genes (11): ABR, ADGRG1, ALOX12, AQP1, ESRP2, GLI2, GPER1, HHEX, LBX2, MLNR, TFAP2A
Column: 40478_2025_2173_MOESM9_ESM.xlsx-Supplementary_Table_3i-Supplementary_Table_4I_Convergence_of_genes_with_the_highest_stochasticity_by_JSD_in_all_ATRT_samples

Genes (171): ABO, ADGRA2, ADRA2A, ADRB1, AJM1, ALDH1A3, ALX4, ANKRD18A, ANKRD33B, ATOH1, BARX1, BCL2L11, BIN1, C1QL3, CBLN1, CBS, CDC42EP1, CDH3, CDX2, CEBPA, CELSR3, CIDEA, CLDN7, CNTFR, COL24A1, CPEB3, CRIP2, CRYBA2, CRYBG1, CYP26A1, DBX1, DCHS2, DLX3, DLX4, DMRTA2, DUS1L, EFNA1, EIF4E3, ELANE, ELAVL3, EME2, EPS8L2, ESRP2, ESYT3, EVA1B, FAT4, FBLN7, FBN2, FBXL16, FERD3L, FEZF2, FGF19, FLNC, FOXB2, FOXD4L1, FOXL1, FRAT1, FSTL3, FZD10, FZD7, GATA6, GDF7, GGN, GPER1, GPR27, GPT, GSC, GSX2, H2AC16, HCN2, HELT, HMGA1, HMX2, HMX3, HNF1B, HNRNPH1, HOXA5, HOXC5, HS3ST3B1, HSF4, HSPA2, HSPB6, IRX3, IRX5, ISLR2, ITPRIPL2, JMJD8, KCNC3, KCNG3, KCNH3, KCNK4, KDM2A, KLHL17, LBX1, LHX9, LIMD2, LVRN, MAFB, MDFI, MRPS34, MTA3, MUC6, MYO15B, MYO1C, MYOD1, NEUROG3, NKX2-3, NKX2-5, NKX6-2, NME3, NR1H2, NR2E1, NR5A1, NRN1, NSD1, NTN1, OLIG2, OLIG3, OTP, PAX3, PAX9, PDE4A, PGGHG, PHOX2A, POU3F3, PPP1R3G, PRDM14, PRDM16, PROB1, PRR18, PRRX2, PTMA, PTTG1IP, RAB11FIP4, RASD1, RPL36, RTKN, RUNX3, SARM1, SEMA4B, SETX, SFMBT2, SHC2, SHISA9, SIM2, SIX2, SIX3, SKI, SLC18A3, SOWAHC, SOX7, SPMAP1, STK3, TBXT, THBD, TMEM200B, TRIM71, TSPEAR, UCN, VAX2, VPS9D1, VTN, WDR97, WNT3A, ZAR1, ZCCHC14, ZFP36L2, ZNF276, ZNF570, ZNF580, ZNF597
Column: 40478_2025_2173_MOESM10_ESM.xlsx-ATRT-884-top-200-GSEA-Unnamed_1

Genes (168): ABO, ADGRA2, ADRA1A, AJM1, ALDH1A3, ALX4, ANKRD30BL, ANKRD33B, ANKRD9, AVP, BARX1, BIN1, BNC1, CBLN1, CCDC184, CDX2, CEBPA, CHAT, CHRD, CIDEA, CLDN7, CNTFR, COL6A2, CPEB1, CRIP2, CRYBG1, CXXC5, CYP26A1, CYP26B1, CYP26C1, DBX1, DCHS2, DLX1, DLX4, DLX6, DMRTA2, DNAJB6, ELAVL3, EME2, EOMES, FAT4, FBXL16, FEZF2, FGF3, FGF4, FOXB2, FOXE1, FOXF2, FOXG1, FOXI2, FOXL1, FOXL2, FRAT1, FZD10, FZD2, FZD7, GAL, GATA6, GGN, GPR135, GTF2I, H2AC16, HAND2, HELT, HMGA1, HNF1B, HOXA9, HOXB4, HOXC10, HOXC12, HOXD3, HOXD4, HOXD9, HS3ST3A1, HSF4, HSPA2, IFNL4, IGF2BP3, IRF2BP2, IRX1, IRX2, IRX5, JAG2, KCNC3, KCNG3, KCNH3, KCNK4, KCNQ3, KLF11, KLHL17, LBX1, LHX2, LHX9, LMX1A, MAFB, MRPS34, MRPS6, MTA3, NETO1, NKX2-1, NKX2-3, NKX2-5, NKX3-2, NKX6-2, NME3, NOTUM, NPY, NR1H2, NR2E1, NRN1, NSD1, NTN1, NTRK1, OLIG2, OLIG3, OTP, PAX7, PAX9, PCDHGC3, PDGFRA, PHOX2B, POU3F3, POU4F3, PPP1R3G, PRDM12, PRDM14, PROB1, PRR23B, PTF1A, RASD1, RAX, RGPD8, RHOB, RIPK4, RPL10A, RPP25, RTKN, RUNX3, SALL1, SFMBT2, SHISA8, SHOX2, SIM2, SIX2, SKI, SLC18A3, SLC5A3, SOX21, SOX7, SP5, SPMAP1, STIP1, STK3, TBX1, TBX5, TBXT, TRIM71, UAP1L1, UBALD1, UCN, VWCE, WDR81, WDR97, WNT6, ZFP36L2, ZNF569, ZNF570, ZNF703
Column: 40478_2025_2173_MOESM10_ESM.xlsx-ATRT-903-top-200-GSEA-Unnamed_1

Genes (180): ACTR6, ADAMTS5, ADCYAP1, AHNAK, ALDH1A2, ALX1, AMER2, AMIGO2, ANKRD18A, ANKRD30BL, ANKRD33B, ANKRD63, AP5B1, ATOH1, BAHCC1, BARHL2, BARX1, BASP1, BRINP1, CARHSP1, CBLN1, CBLN4, CCBE1, CCDC85C, CELSR3, CGB7, CGB8, CHAT, CHRM3, CHSY3, CPNE7, CYP26A1, DBX1, DLX2, DLX3, DLX5, DLX6, DMRT2, DMRT3, DNAJB6, DOK6, DSC3, ELAVL2, EOMES, ERBB4, ESRP1, EVA1C, FAM43A, FBN2, FBXL16, FEZF1, FLI1, FLRT2, FOXA2, FOXB2, FOXE1, FOXF2, FOXG1, FOXI2, FOXQ1, FZD10, FZD5, FZD7, GABRA2, GAD2, GALNT17, GALR1, GBX2, GPR27, GREM1, GRM7, GSX1, HAND2, HHIP, HMX2, HNF1B, HS3ST1, HTR1A, IRX1, IRX2, IRX3, JUN, KCNA1, KCNN2, KCNQ5, KCTD8, LMF1, LRAT, LRATD1, LRRC4, LRRTM1, MAFB, MEOX2, MLNR, MSC, MYOD1, MYPOP, NAAA, NALF1, NEFL, NEFM, NETO1, NKX2-1, NKX2-6, NKX2-8, NKX3-2, NKX6-2, NOL4, NPAS2, NR2F2, NR5A2, NTN1, NTRK3, NXNL2, NXPH1, OLIG3, ONECUT2, PAX3, PCDH10, PCDH17, PCDH7, PCDH8, PCED1B, PHOX2B, PITX2, PNMA2, POU3F3, PRDM12, PRDM14, PRR18, RAB11FIP3, RASD1, RAX, RHEB, RHOB, RIPK4, SFMBT2, SFRP1, SHISA2, SHISA3, SHISA6, SIM2, SIX4, SKOR2, SLC18A3, SLC1A4, SLC38A1, SLC6A15, SLIT2, SOWAHC, SOX1, SOX11, SOX14, SOX17, SOX6, SOX7, SP8, SSTR1, ST8SIA3, STK32C, SV2C, SYT10, TBX18, TBX20, TBXT, TCERG1L, TENT5A, THBD, TLX2, TOX, TPBG, TRHDE, TRIM71, VAX1, VSNL1, VWC2, WNT11, XKR4, ZCCHC14, ZNF462
Column: 40478_2025_2173_MOESM10_ESM.xlsx-ATRT-875-top-200-GSEA-Unnamed_1

Genes (176): ADCY8, ADCYAP1, ADGRA2, ADGRL3, ADRB1, ALDH1A2, ALX4, ANKRD27, ANKRD33B, ASCL1, ASCL2, ATOH1, BARHL2, BASP1, BDNF, BHLHE23, BIN1, BNC1, CBLN4, CCDC85C, CDH8, CEBPA, CELSR3, CHAT, CLDN7, CNTFR, CNTN4, CRYBG1, CXXC5, CYP1B1, CYP26A1, DBX1, DLX1, DLX2, DMRTA2, DNAJC22, DPP10, DUSP4, ECEL1, EHBP1L1, ELAVL2, EN2, EPAS1, EPHA5, EPHA7, FADS2, FBN2, FEZF1, FOXA2, FOXB2, FOXC2, FOXE1, FOXI2, FRAT1, FZD10, FZD2, FZD8, GAD2, GATA6, GHR, GPR158, GRIA2, GRIN3A, GSC2, GSX1, HAND1, HMX2, HOXA5, HOXA9, HOXC10, HR, HRAS, HS3ST3A1, HS3ST3B1, HSF4, IGF2BP1, INHBB, IRX2, IRX5, KCNB1, KCNH3, KCNJ3, KCTD8, KLF3, KLF4, LBX1, LHX9, LIMD2, LINGO2, LMX1B, LRAT, LRFN5, LRRC4, LRRTM1, LSR, MAFB, MAP3K21, MEGF8, NALF1, NDNF, NECTIN3, NETO1, NKX2-1, NKX2-4, NKX3-2, NKX6-1, NKX6-2, NOL4, NOTUM, NOVA1, NPBWR1, NRG3, NTN4, NTRK1, NXPH1, OLIG3, OTP, OTX1, PCDH10, PCDH7, PCDH8, PDX1, PENK, POU3F3, POU4F2, POU4F3, PRDM12, PRDM14, PTF1A, PTPRN2, RALYL, RASD1, RGS9BP, RHEB, RPP25, RUNX2, RUNX3, SHISA3, SIX6, SKOR2, SLC18A3, SLC35D3, SLC6A15, SLIT2, SLIT3, SLITRK1, SLITRK3, SOWAHC, SOX1, SOX11, SOX14, SOX2, SOX21, SOX7, SP5, SP8, SPON2, SV2C, TBX18, TBXT, TLX2, TLX3, TMEM121B, TMEM178B, TOX, TP73, TRHDE, TRIM67, TUBB2B, TWIST1, UAP1L1, WDR97, WNT11, WRAP73, ZFHX4, ZIC1
Column: 40478_2025_2173_MOESM10_ESM.xlsx-ATRT-876-top-200-GSEA-Unnamed_1

Genes (178): ADAMTS5, ADCY8, ADRA1A, ADRA2A, ADRA2C, ADRB1, AJM1, ALCAM, ALDH1A3, ANKRD33B, ANKRD63, ANKRD9, ASCL1, ATOH1, BARHL2, BASP1, BHLHE23, BRINP1, CBLN4, CELSR3, CHAT, COL24A1, DBX1, DKK2, DMRT2, DMRTA2, DSC3, EGR3, ELAVL2, ELAVL3, EN2, EOMES, EPHA4, ERBB4, ESRP1, FAT4, FBXL16, FEZF1, FLRT2, FOXA2, FOXB1, FOXB2, FOXF2, FOXG1, FOXI2, FZD10, FZD2, GABRB2, GAD2, GALR1, GLUL, GPR158, GREM1, GRIA2, GRM7, GSX1, HES2, HES5, HOXA1, HOXA5, HOXA9, HOXD9, HRAS, HS3ST1, HS3ST3A1, HSF4, HTR1A, ICAM5, INHBB, IRX1, IRX2, IRX3, ISL2, JUN, KCNG3, KCNJ3, KCNQ5, KCTD1, KCTD8, LHX6, LIMD2, LMF1, LRAT, LRATD1, LRRN1, LRRTM1, MAFB, MARCKS, MEGF8, MLNR, MSC, MTA3, NALF1, NECTIN3, NEFL, NEFM, NETO1, NKX2-1, NKX2-2, NKX2-3, NKX2-6, NKX6-2, NOL4, NPBWR1, NR5A1, NR5A2, NRG3, NRN1, NSD1, NTN1, NXPH1, ONECUT2, PATZ1, PAX1, PCDH10, PCDH17, PCDH8, PENK, PHOX2B, PIEZO2, PITX2, POFUT2, POU3F3, POU4F2, PPM1N, PRDM12, PRDM16, PTF1A, PTGER4, RAB11FIP3, RASD1, RASSF10, RAX, RHEB, SALL1, SALL3, SFMBT2, SHISA2, SKOR2, SLC18A3, SLC6A15, SLIT2, SLITRK3, SOWAHC, SOX1, SOX11, SOX14, SOX17, SOX18, SOX7, SP5, SP8, SSTR1, SV2C, TAC1, TBX1, TBX18, TBXT, TENM4, TENT5A, TLX2, TMEM121B, TMEM132C, TMEM132D, TOX, TP73, TRHDE, TRIL, TRIM67, TWIST2, UAP1L1, UTF1, VAX1, VWC2, ZFP36L2, ZFPM2, ZIC1, ZIC4
Column: 40478_2025_2173_MOESM10_ESM.xlsx-ATRT-883-top-200-GSEA-Unnamed_1

Genes (179): ADCY8, ADRA1A, ADRB1, ANKRD63, ASCL1, ATOH1, BEND4, BHLHE23, BMP7, BRINP1, CA10, CABLES1, CBLN1, CBLN2, CBLN4, CDH2, CELSR3, CFAP99, CHAT, CHRM3, CLIC6, CNTN4, DACH1, DBX1, DLX1, DMRTA2, DPP10, DPP6, DSC3, EBF3, EDIL3, EFNA5, ELAVL3, EMX2, EOMES, EPHA4, EPHA5, EPHA7, ERBB4, EYA4, FBN2, FEZF1, FEZF2, FGF12, FLRT2, FLT1, FOXA2, FOXG1, FOXI2, FOXP2, FZD10, GABRB2, GAD2, GALR1, GALR2, GATA4, GATA5, GATA6, GFRA1, GREM1, GRIA2, GSX1, HAS2, HES2, HHIP, HIC1, HMX2, HS3ST1, HSF4, HTR1A, ICAM5, ID4, IRX1, IRX2, IRX3, IRX5, KCNN2, KCTD8, KLF12, LBX1, LMX1B, LRATD1, LRRN1, LRRTM1, LYPD1, MAFB, MED12L, MEOX2, MKX, MSC, MYOD1, NALF1, NECTIN3, NEFL, NEFM, NETO1, NKX2-4, NKX2-6, NKX6-1, NKX6-2, NOL4, NPBWR1, NRG3, NRN1, NTF3, NTN1, NXPH1, OLIG2, OLIG3, ONECUT1, ONECUT2, PAX9, PCDH10, PCDH17, PCDH7, PCDH8, PCSK2, PDE10A, PDX1, PDZRN4, PENK, PITX2, POU3F3, POU4F2, POU4F3, PRDM12, PRDM14, PROM1, PTPRN2, RASSF10, RPP25, RUNX3, SALL1, SALL3, SATB1, SFMBT2, SHISA2, SHISA3, SHISA6, SIM1, SIM2, SKOR2, SLC18A3, SLC35D3, SLIT2, SLITRK1, SLITRK3, SLITRK5, SNAP25, SOX1, SOX11, SOX14, SOX17, SOX2, SOX6, SOX7, SOX9, SP5, SP8, SP9, SSBP2, ST8SIA3, TBX20, TBXT, TCERG1L, TENT5A, THBD, TLX2, TMEFF2, TMEM121B, TOX, TPBG, TRHDE, UNC5C, VSX1, VWC2, XKR4, ZFHX4, ZIC1
Column: 40478_2025_2173_MOESM10_ESM.xlsx-ATRT-893-top-200-GSEA-Unnamed_1

Genes (178): ACAA1, ACTA1, ADAMTS20, ADCY9, ADGRA2, ADRB1, AGAP2, AJM1, ALDH1A3, ANKRD27, ANKRD63, AP5B1, BAHCC1, BARX1, BHLHE23, BIN1, BRINP1, CACNA1H, CBLN1, CD151, CDH3, CEBPA, CFAP276, CIDEA, CLDN7, COL24A1, CPEB2, CPT1C, CTDSP1, CYP1B1, CYP26B1, CYP26C1, DBX1, DCHS2, DLX3, DMRT2, DMRT3, DMRTA2, DNAJC22, DNASE1L2, DOK1, DPP7, DUS1L, DUSP4, DVL1, ECEL1, EFNA3, EGR3, EMILIN3, EVA1B, FASN, FBN2, FBXL16, FEZF1, FOXA2, FOXD4L1, FOXI2, FRAT1, FZD10, GAL, GATA3, GATA6, GDF6, GDF7, GGN, GHR, GOLPH3, GPR6, HAND2, HCN1, HELT, HNF1B, HOXA1, HOXA4, HOXA9, HOXD1, HRAS, HS3ST3A1, HTR1A, IGF2BP2, IRX3, IRX5, ITPRIPL2, KAZALD1, KCNC4, KCNG3, KCNH3, KCTD1, KCTD11, KDM2B, KLF4, KREMEN1, LARGE2, LBX1, LHX6, LIMD2, LRRC56, LTK, MDFI, MEIS1, MNX1, MTA3, MYD88, MYO1C, NCR3LG1, NKX2-3, NKX2-5, NKX2-8, NKX6-1, NKX6-2, NOTUM, NPY, NRN1, NSD1, NTRK1, OLIG2, OLIG3, PCSK1, PDGFRA, PEAR1, PFN1, PHOX2A, PHPT1, PPP1R3G, PRDM12, PRDM16, PROB1, PRR18, PRRX2, PTTG1IP, RASD1, RAX, RBMXL2, RCN1, RGPD8, RGS9BP, RIMBP2, RIPK4, RPP25, RUNX2, SALL1, SCGB3A1, SFMBT2, SIM2, SKOR2, SLC16A11, SLC16A3, SLC18A3, SLC35D3, SLC6A3, SLIT2, SNTG2, SOWAHB, SOX1, SOX7, SP5, SSBP2, TBR1, TBX4, TBXT, TENT5A, THBD, TLX2, TMEM121B, TMEM176A, TMEM176B, TMEM200B, TRHDE, TRIL, UAP1L1, UTF1, WNT6, ZAR1, ZFP36L2, ZIC1, ZIC2, ZNF570, ZNF710
Column: 40478_2025_2173_MOESM10_ESM.xlsx-ATRT-878-top-200-GSEA-Unnamed_1

Genes (176): ADM, ADRB1, ALDH1A2, ANKRD27, ANKRD63, ANXA2R, ASCL2, BAIAP3, BARHL2, BEND4, BHLHE23, BNC1, C1QL1, CACNA1G, CBLN1, CCND2, CCNO, CEBPA, CFAP99, CHAT, CNTFR, CRYBG1, CXXC5, CYP1B1, CYP26A1, CYP26B1, DBX1, DLL1, DPYSL5, DSC3, EGR3, EMX1, EN1, EOMES, EPAS1, ESRP1, EVX2, FEZF1, FEZF2, FGFR3, FLI1, FOXB1, FOXB2, FOXC2, FOXD3, FZD10, FZD2, GAD2, GATA3, GATA5, GBX2, GDF7, GFI1, GPRC5C, GRIK3, GRIN2C, GSC2, GSX1, HAND1, HAND2, HMX3, HOXA1, HOXA11, HOXA2, HOXA4, HOXA5, HOXA9, HOXB4, HOXB7, HOXC10, HOXD12, HOXD13, HOXD3, HOXD4, HOXD8, HOXD9, HRAS, HS3ST3A1, HSF4, HTR1A, IGF2BP1, IGF2BP2, IGF2BP3, INHBB, IRX5, ISL2, KDM2A, LBX1, LHX1, LHX9, LMX1B, LRFN5, LRRC56, MAFB, MEOX2, MNX1, MOB3A, NETO1, NEUROG3, NKX2-6, NKX6-1, NKX6-2, NOTUM, NR5A2, NRN1, NTF3, OLIG3, ONECUT2, OTP, OVOL1, OVOL2, PAX6, PAX9, PCDH17, PDGFA, PDGFRA, PDX1, PHOX2B, PITX2, POU3F1, POU4F2, PPM1N, PRDM12, PRDM8, PRRX2, PTPRN2, RASD1, RASGRP2, RCN1, RGS9BP, RUNX2, RUNX3, SALL1, SFMBT2, SHH, SHISA9, SIM1, SIX1, SIX4, SIX6, SKOR2, SLC18A3, SLC30A3, SLC32A1, SLC4A11, SLITRK3, SOX14, SOX18, SOX21, SP5, SP8, SSBP2, STK3, SYT6, TBR1, TBX18, TBX2, TBX20, TBXT, TENT5A, THBD, TLX2, TLX3, TMEM200B, TP73, TRHDE, UTF1, VAX1, VSNL1, VSX2, WNT3A, WNT7B, ZIC1, ZIC2, ZNF516, ZNF570
Column: 40478_2025_2173_MOESM10_ESM.xlsx-ATRT-885-top-200-Unnamed_1

Genes (180): ACTA1, ADCY8, ADCYAP1, ADRA1A, ADRA2A, ADRB1, AHDC1, AJAP1, AJM1, ALCAM, ALDH1A3, ANKRD18A, ANKRD27, ANKRD63, ASTN2, ATP10A, BAIAP3, BARX1, BEND4, BMP2, BNC1, CA10, CAVIN1, CBLN1, CBLN4, CDH11, CDH3, CELSR3, CHAT, CHL1, CLIC6, CNTN4, CPEB2, CPNE7, CSMD2, CTDSP1, CXCL12, CYP1B1, CYP26A1, CYP26B1, DBX1, DCHS2, DDN, DLX3, DMRT1, DMRTA2, DNAJC22, DSC3, ECEL1, EGR3, ELAVL2, EMILIN3, EN2, EOMES, EPHA6, ESRP1, FBXL16, FEZF1, FGFRL1, FOSL1, FOXA2, FOXB2, FOXC2, FOXD4L1, FOXE1, FOXI2, FZD10, GABRA5, GABRB2, GATA5, GATA6, GDF7, GFRA2, GREM1, GRIN3A, GRM7, GSX1, GSX2, HAS2, HHEX, HLF, HMX2, HNF1B, HOXB5, HOXD1, HOXD3, HS3ST3A1, HS3ST3B1, HSF4, IGF2BP3, IRX3, IRX5, JAG2, KCNG3, KCNK4, LARGE2, LBX1, LHX1, LHX5, LIMD2, LMX1B, LRATD2, LRRN1, MAFB, MSC, MTA3, MYO15B, MYOD1, NETO1, NEUROG3, NGFR, NKX2-2, NKX2-6, NKX3-2, NKX6-2, NPBWR1, NRG3, NRN1, NTN1, ONECUT2, OVOL1, PAX1, PAX3, PDGFRA, PENK, PGGHG, PHPT1, PLCB4, POU3F1, POU4F3, PRDM12, PRDM14, PRKCZ, PTGER4, PTPRN2, RASGRP2, RASSF10, RFX4, RGS20, RGS9BP, RPP25, SALL3, SFMBT2, SKOR2, SLC18A3, SLC32A1, SNAP25, SOX14, SOX17, SOX7, SP5, SSBP2, ST8SIA3, STAC2, SV2C, TBX1, TBX18, TBXT, TENT5A, THBD, TLX2, TLX3, TMEM132C, TMEM132D, TMEM200B, TRH, TRHDE, TRIL, TRIM67, TSPEAR, TWIST2, UNCX, VSTM2B, VSX1, VWC2, WNT1, WNT7B, ZFP36L2, ZMYM2, ZNF580
Column: 40478_2025_2173_MOESM10_ESM.xlsx-ATRT-887-top-200-GSEA-Unnamed_1

Genes (178): ACTG1, ADAMTS1, ADCY8, ADCYAP1, ADM, ADRA1A, ADRB1, AJAP1, ALKAL2, ALX4, ANKRD18A, ANKRD33B, BARX1, BASP1, BCL2L11, BEND4, BHLHE23, CA10, CAMK2N1, CBLN1, CBLN2, CEBPA, CELSR3, CHAT, CHRM2, CHSY3, CNIH3, CRIM1, CRLF1, CYP26A1, CYP26B1, DBX1, DIO3, DPP6, DUSP8, EFNB2, EGR2, EOMES, EPB41L4A, EVX2, FAM43A, FGF12, FGF3, FGFR3, FGFRL1, FLI1, FLRT2, FLT1, FOXA2, FOXB2, FOXC1, FOXE1, FOXF1, FOXG1, FOXI2, FOXL2, FOXP2, FZD10, FZD2, FZD8, GAD2, GALR1, GATA2, GATA5, GBX2, GDF7, GFI1, GREM1, GRIN2A, HAND1, HELT, HES4, HMX2, HMX3, HOXA5, HRAS, HS3ST3A1, HSF4, ICOSLG, IGF2, IGF2BP1, IGF2BP2, IGFBP3, IHH, INSM2, IRF4, IRX2, IRX3, ISM1, JAG2, JUNB, KCNK12, KCNK13, KCNK9, KCNN2, KCTD1, KIAA1217, KLF4, LHX1, LINGO2, LMX1B, MAFA, MAFB, MAGI2, MKX, NALF1, NECTIN3, NEUROG3, NGFR, NKX2-1, NKX6-2, NOTUM, NPBWR1, NPTX1, NR2F6, NRG3, NTF3, ONECUT2, ONECUT3, OVOL2, PCDH17, PCDH7, PCDH8, PDGFA, PFKP, PFN1, PLXDC2, PLXND1, POU3F1, POU3F3, POU4F1, POU4F3, PRDM12, PRDM14, PTF1A, PXDC1, RAI1, RGS20, RIMS2, ROR2, RTN4RL1, RUNX1, RUNX3, SFMBT2, SHISA2, SIX6, SLC18A3, SLC30A3, SLC32A1, SLC4A11, SLIT2, SORCS3, SOX18, SP5, SPHK1, STK3, SV2C, TBXT, TCF24, TENT5A, TFAP2C, THBD, TLE1, TLE4, TLX3, TMEM132C, TMEM132E, TMEM200B, TP73, TWIST2, TYMP, UNCX, VENTX, VSTM2B, VWC2, WNT1, WNT3A, WNT7B
Column: 40478_2025_2173_MOESM10_ESM.xlsx-ATRT-891-top-200-GSEA-Unnamed_1

Genes (171): ACTG1, ADGRA2, AMZ1, ANKRD33B, ANKRD63, AP5B1, ARHGDIA, ARHGEF17, ARHGEF40, AVP, BARX1, BIN1, CACNA1H, CBX8, CCDC85C, CDH3, CDHR5, CEBPA, CENPB, CHRD, CLDN6, CLUH, COL9A2, CORO6, CPNE7, CPT1C, CRACR2B, CTDSP1, CXXC5, CYP26C1, CYP27B1, DDN, DLX1, DLX2, DNAJC22, DNASE1L2, DPP7, DRAXIN, EBF1, EEF1D, EPS8L2, FADS1, FADS2, FBLN7, FBXL16, FGF19, FOXF2, FRAT1, FZD2, FZD5, G3BP1, GAD2, GAL, GDF7, GGN, GPR146, GPR27, GPRC5C, GSX2, H2AC16, HCN2, HES5, HHEX, HIC1, HNRNPF, HRAS, HSF4, HSPA2, ICAM1, IGF2BP2, IHH, IL11, IRX2, JAG2, KCNC4, KCNH3, KCNK4, KCNQ4, KCTD1, KCTD15, KDM2B, KMT2B, LAMA5, LARGE2, LBX2, LHX1, LIMD2, LMF1, LMTK1, LMX1B, LOXL1, LRRC1, LTK, MAD2L2, MADCAM1, MAN1B1, MAPK11, MDFI, MED16, MELTF, MMD2, MOCOS, MOV10L1, MYD88, MYO15B, NAGS, NBL1, NDRG2, NEUROG2, NKAIN4, NOTCH1, NOTUM, NPM2, NXNL2, OTX2, PAX6, PFN1, PGAP6, PGGHG, PHOX2A, PIWIL1, PODN, PPP1R3G, PRDM12, PROB1, PRR35, PRRX2, PWWP2B, PYY, RASD1, RCOR2, RGL3, RGMA, RGS20, RHBDL1, RHEB, RIPOR1, RIPPLY3, RPP25, SCGB3A1, SECTM1, SEPTIN10, SIX2, SLC16A11, SLC16A3, SLC16A8, SLC4A11, SORBS3, SOWAHC, SOX10, SOX8, SPOCK2, SPRY4, SSBP2, SYNGR3, TBR1, TENT5A, TFAP2A, TGFBR3L, TIGD5, TMC6, TMEM200B, TMEM233, TMEM238, TRIL, TRIM47, WNT1, WNT11, ZIC4, ZMYM5, ZNF580
Column: 40478_2025_2173_MOESM10_ESM.xlsx-ATRT-895-top-200-GSEA-Unnamed_1

Genes (176): ADCY8, ADGRL1, ADRA1A, ADRA2A, ADRA2B, ADRB1, AJAP1, ALDH1A3, ANKRD33B, BARX1, BMP2, BNC1, BRSK2, CA10, CACNA1H, CALN1, CAMK2N1, CBLN1, CBLN4, CCDC85C, CDH11, CDH8, CELSR1, CHAT, CHRM3, CLDN7, CNTN4, COL24A1, CPNE7, CYP1B1, DHRS3, DLX6, DMRTA2, DSC3, ELAVL2, EOMES, EPHA4, FBN2, FERD3L, FLRT2, FOXA2, FOXD4L1, FOXE1, FOXI2, FOXL1, FRAT1, FZD10, GAD2, GALNT17, GALR1, GATA3, GATA6, GGN, GREM1, GRIN2B, GRM7, GSX1, HMGA1, HOXA1, HOXC5, HOXD1, HOXD4, HRAS, HS3ST1, HS3ST3A1, HS3ST4, HSPA2, HTR1A, IGFBP3, IRX1, IRX2, IRX4, KCNG3, KCNH3, KCTD15, KCTD8, KDM2A, LBX1, LHX9, LIMD2, LRRC4, LRRN1, LRRTM1, LTK, MAFB, MEX3B, MLNR, MSC, MTA3, MYO15B, NECTIN3, NEFL, NEFM, NETO1, NKAIN4, NKX2-1, NKX2-2, NKX2-3, NKX2-5, NKX2-6, NKX2-8, NKX6-1, NOTUM, NPAS2, NPTX2, NR2F2, NRG3, NSD1, NTM, NXNL2, ONECUT2, PAX1, PCDH8, PCSK2, PENK, PHOX2B, PHYHIPL, POU4F2, POU4F3, PRDM12, PRDM14, PRDM8, PRKCB, PRLHR, PTF1A, RASD1, RASEF, RAX, RBFOX1, RHEB, RIPK4, RUNX3, SALL1, SEL1L2, SFMBT2, SHISA2, SIM2, SKOR2, SLC16A11, SLC18A3, SLC4A11, SOWAHC, SOX1, SOX17, SOX7, SP5, SP8, SPHKAP, SSBP2, ST8SIA3, SYT10, TBX1, TBX18, TBX4, TBXT, TCERG1L, THBD, TLX2, TMEM121B, TMEM132C, TMEM132D, TMEM200B, TRABD, TRHDE, TRIL, TRIM67, TWIST1, TWIST2, UAP1L1, UNC5D, VAX1, XKR4, ZAR1, ZFP36L2, ZFPM2, ZNF710
Column: 40478_2025_2173_MOESM10_ESM.xlsx-ATRT-896-top-200-GSEA-Unnamed_1

Genes (182): ACTA1, ADAMTS15, ADCY8, ADGRA2, ADRA1A, ADRB1, AGAP2, AHNAK, AJAP1, ALDH1A3, ALX4, ANKRD33B, ANKRD63, ARHGEF17, ASCL2, ATP8B1, BARHL2, BARX1, BIN1, BRINP1, BRSK2, CA10, CACNA1G, CACNA1H, CBLN1, CBLN4, CBX4, CBX8, CELSR3, CHAT, CIDEA, CLDN7, COL24A1, CSMD1, CSMD2, CYP1B1, CYP26C1, DBX1, DPP6, DPP7, DPYSL2, EBF4, ECEL1, EGR3, ELAVL2, FBXL16, FEZF1, FLRT2, FOXC2, FOXF2, FOXG1, FOXI2, FOXL2, FOXL2NB, FZD10, FZD2, FZD5, GABRA5, GABRB2, GAD2, GALR1, GATA3, GATA5, GDF6, GFRA1, GRIN2A, GRM7, GSX1, HAND1, HHIP, HMGA1, HMX2, HOXA1, HRAS, HS3ST1, HSF4, HSPA2, HTR1A, IRX1, IRX2, IRX5, JMJD8, KCNA1, KCNH3, KCNJ3, KCTD1, KCTD15, KCTD8, KDM2B, KL, KLF3, KLF4, LARGE2, LBX1, LHX6, LIMD2, LMX1A, LMX1B, LRRC4, LRRC56, LRRTM1, MAFB, MAPK8IP2, MDFI, MEX3B, MGA, MMP25, MSC, NEFH, NEFL, NEFM, NETO1, NKX2-6, NKX3-2, NKX6-2, NOTUM, NR5A1, NRG3, NRN1, NSD1, NTRK1, NXPH1, ONECUT2, OTP, OVOL1, PANX2, PAX1, PAX2, PAX3, PCSK2, PHOX2B, PIEZO2, PNMA2, POU4F3, PPP1R3G, PRDM12, PRDM14, PRDM16, PRLHR, PRR18, PRRX2, RAX, RFPL2, RHEB, RPP25, SALL1, SFMBT2, SHISA8, SIM2, SIX3, SKOR2, SLC18A3, SLC32A1, SNAP25, SNTG2, SOX11, SP5, ST8SIA3, STAC2, TBKBP1, TBX18, TBXT, TCERG1L, TFAP2B, TLX2, TMEM132C, TMEM132D, TMEM167B, TRHDE, TWIST1, TWIST2, UAP1L1, VAX1, WDR97, WNT1, WNT11, WNT3A, WNT6, XKR4, ZMYM2, ZNF580, ZNF703
Column: 40478_2025_2173_MOESM10_ESM.xlsx-ATRT-897-top-200-GSEA-Unnamed_1

Genes (180): ACTG1, ADAMTS1, ADCYAP1, ADRA1A, ADRB1, ALCAM, ALX4, ANKRD33B, BARX1, BASP1, BHLHE23, CADPS, CAMK2N1, CBLN1, CDH2, CDH3, CDH4, CDK5R2, CEBPA, CHRM2, CRIM1, CSMD2, CXCL12, CYP26A1, DACH1, DBX1, DPYSL4, DUSP8, EGR4, EIF4E3, EN2, EOMES, EPB41L3, EPB41L4A, EPHA4, EPHA7, EYA4, FAM181B, FAM43A, FEZF1, FGF3, FLI1, FLRT2, FLT1, FOXA2, FOXB2, FOXC1, FOXF1, FOXG1, FOXL2, FOXL2NB, FOXP2, FZD8, GAD2, GALR1, GALR2, GAS7, GATA5, GBX2, GDF7, GLI3, GPR135, GPR146, GPR27, GSX2, HCN4, HES4, HMX1, HMX2, HMX3, HRAS, HS3ST3B1, HSF4, ICOSLG, IGF2, IGF2BP2, IHH, IRX3, ISM1, JAG2, KCNB1, KCNK13, KCNN2, LBH, LBX1, LHX1, LIMD2, LRATD2, LRRC4, LSR, MAFA, MKX, MYC, MYO10, MYRIP, NALF1, NDNF, NEUROG3, NOL4, NPNT, NPTX1, NR5A2, NTF3, ONECUT1, ONECUT2, OVOL1, PAWR, PAX7, PCDH17, PCSK2, PCSK5, PDE10A, PFKP, PFN1, PGGHG, PITX2, PLPPR1, PLXDC2, PLXNC1, PLXND1, POU3F1, POU4F2, POU4F3, PRDM12, PRDM16, PTPN3, PXDC1, PXDN, RGS20, ROR2, RSPO2, RSPO3, SALL1, SCRIB, SEMA5A, SETBP1, SFMBT2, SHISA2, SHISA8, SHISA9, SIX4, SIX6, SLC32A1, SLC35D3, SLC4A11, SLC9A3, SLIT2, SLITRK3, SOCS1, SORCS3, SOX14, SP5, SRRM4, ST3GAL1, ST6GAL2, SV2C, SYT6, TBXT, TENM4, THBD, TLX3, TMEFF2, TMEM121B, TMEM132E, TMEM200B, TMTC1, TMTC2, TP73, TRIM67, TWIST2, TYMP, VENTX, VGF, VLDLR, WDR97, WNT11, WNT2, XYLT1, ZFPM2, ZNF570
Column: 40478_2025_2173_MOESM10_ESM.xlsx-ATRT-898-top-200-GSEA-Unnamed_1

Genes (181): ADAMTS5, ADCY8, ADRA1A, ADRA2A, ADRB1, AGAP2, AJAP1, ALCAM, ALDH1A2, ALDH1A3, ALX4, ANKRD27, ANKRD33B, ARHGEF17, ASCL2, BARX1, BEND4, BHLHE23, BNC1, C1QL2, CA10, CACNA1G, CBLN2, CDX2, CEBPA, CELSR3, CHAT, CLIC6, COBL, COL18A1, COMP, CPEB2, CRYBG1, CSMD1, CTDSP1, CYP1B1, CYP26A1, DBX1, DLL4, DLX1, DLX5, DPP10, DSC3, EN1, EOMES, EPHA7, FAM110C, FGF12, FLRT2, FLT1, FOXA1, FOXA2, FOXB2, FOXC2, FOXE1, FOXF2, FOXI2, FOXL1, FOXL2, FOXL2NB, FZD10, GAD2, GATA5, GDF7, GFRA2, GRM7, GSX1, HMX2, HOXA9, HOXD1, HOXD4, HS3ST1, HS3ST3A1, HS3ST4, HSPB6, HTR1A, IGF2BP1, IGF2BP3, KCNC3, KHDRBS3, KLF4, LBH, LHX1, LIMD2, LMX1B, LRRN1, LRRTM1, MAFB, MEX3B, MTA3, MYOD1, NECTIN3, NEFL, NEFM, NETO1, NKX2-2, NKX2-4, NKX2-6, NKX3-2, NKX6-1, NKX6-2, NOTUM, NPBWR1, NPR3, NR1H2, NR2F2, NR5A1, NRN1, NTRK1, NTRK3, NWD2, OLIG2, ONECUT2, OVOL1, PAX1, PAX2, PAX9, PHOX2B, PIEZO2, PLXND1, POU3F1, POU4F2, POU4F3, PPARGC1B, PPM1N, PRDM12, PRDM14, PRDM16, PRKCZ, PTGER4, PTPRN2, RAI1, RASGRP2, RASSF10, RAX, RGS9BP, ROR2, RTN2, RUNX3, SALL1, SCARF2, SEMA5A, SKOR2, SLC18A3, SLC32A1, SLC38A1, SLC4A11, SLC6A3, SLIT2, SLIT3, SNAP25, SOX14, SOX17, SOX18, SP5, STK3, SV2C, TBX18, TBX3, TBXT, TENT5A, TGFBR3L, THBD, TLX2, TLX3, TMEM121B, TMEM132C, TMEM132E, TMEM200B, TRHDE, TWIST2, UST, UTF1, VENTX, VSNL1, VWC2, WNT1, XKR4, ZNF423, ZNF703, ZNF710
Column: 40478_2025_2173_MOESM10_ESM.xlsx-ATRT-900-top-200-GSEA-Unnamed_1

Genes (889): ABO, ACAA1, ACTA1, ACTG1, ACTR6, ADAMTS1, ADAMTS15, ADAMTS20, ADAMTS5, ADCY8, ADCY9, ADCYAP1, ADGRA2, ADGRL1, ADGRL3, ADM, ADRA1A, ADRA2A, ADRA2B, ADRA2C, ADRB1, AGAP2, AHDC1, AHNAK, AJAP1, AJM1, ALCAM, ALDH1A2, ALDH1A3, ALKAL2, ALX1, ALX4, AMER2, AMIGO2, AMZ1, ANKRD18A, ANKRD27, ANKRD30BL, ANKRD33B, ANKRD63, ANKRD9, ANXA2R, AP5B1, ARHGDIA, ARHGEF17, ARHGEF40, ASCL1, ASCL2, ASTN2, ATOH1, ATP10A, ATP8B1, AVP, BAHCC1, BAIAP3, BARHL2, BARX1, BASP1, BCL2L11, BDNF, BEND4, BHLHE23, BIN1, BMP2, BMP7, BNC1, BRINP1, BRSK2, C1QL1, C1QL2, C1QL3, CA10, CABLES1, CACNA1G, CACNA1H, CADPS, CALN1, CAMK2N1, CARHSP1, CAVIN1, CBLN1, CBLN2, CBLN4, CBS, CBX4, CBX8, CCBE1, CCDC184, CCDC85C, CCND2, CCNO, CD151, CDC42EP1, CDH11, CDH2, CDH3, CDH4, CDH8, CDHR5, CDK5R2, CDX2, CEBPA, CELSR1, CELSR3, CENPB, CFAP276, CFAP99, CGB7, CGB8, CHAT, CHL1, CHRD, CHRM2, CHRM3, CHSY3, CIDEA, CLDN6, CLDN7, CLIC6, CLUH, CNIH3, CNTFR, CNTN4, COBL, COL18A1, COL24A1, COL6A2, COL9A2, COMP, CORO6, CPEB1, CPEB2, CPEB3, CPNE7, CPT1C, CRACR2B, CRIM1, CRIP2, CRLF1, CRYBA2, CRYBG1, CSMD1, CSMD2, CTDSP1, CXCL12, CXXC5, CYP1B1, CYP26A1, CYP26B1, CYP26C1, CYP27B1, DACH1, DBX1, DCHS2, DDN, DHRS3, DIO3, DKK2, DLL1, DLL4, DLX1, DLX2, DLX3, DLX4, DLX5, DLX6, DMRT1, DMRT2, DMRT3, DMRTA2, DNAJB6, DNAJC22, DNASE1L2, DOK1, DOK6, DPP10, DPP6, DPP7, DPYSL2, DPYSL4, DPYSL5, DRAXIN, DSC3, DUS1L, DUSP4, DUSP8, DVL1, EBF1, EBF3, EBF4, ECEL1, EDIL3, EEF1D, EFNA1, EFNA3, EFNA5, EFNB2, EGR2, EGR3, EGR4, EHBP1L1, EIF4E3, ELANE, ELAVL2, ELAVL3, EME2, EMILIN3, EMX1, EMX2, EN1, EN2, EOMES, EPAS1, EPB41L3, EPB41L4A, EPHA4, EPHA5, EPHA6, EPHA7, EPS8L2, ERBB4, ESRP1, ESRP2, ESYT3, EVA1B, EVA1C, EVX2, EYA4, FADS1, FADS2, FAM110C, FAM181B, FAM43A, FASN, FAT4, FBLN7, FBN2, FBXL16, FERD3L, FEZF1, FEZF2, FGF12, FGF19, FGF3, FGF4, FGFR3, FGFRL1, FLI1, FLNC, FLRT2, FLT1, FOSL1, FOXA1, FOXA2, FOXB1, FOXB2, FOXC1, FOXC2, FOXD3, FOXD4L1, FOXE1, FOXF1, FOXF2, FOXG1, FOXI2, FOXL1, FOXL2, FOXL2NB, FOXP2, FOXQ1, FRAT1, FSTL3, FZD10, FZD2, FZD5, FZD7, FZD8, G3BP1, GABRA2, GABRA5, GABRB2, GAD2, GAL, GALNT17, GALR1, GALR2, GAS7, GATA2, GATA3, GATA4, GATA5, GATA6, GBX2, GDF6, GDF7, GFI1, GFRA1, GFRA2, GGN, GHR, GLI3, GLUL, GOLPH3, GPER1, GPR135, GPR146, GPR158, GPR27, GPR6, GPRC5C, GPT, GREM1, GRIA2, GRIK3, GRIN2A, GRIN2B, GRIN2C, GRIN3A, GRM7, GSC, GSC2, GSX1, GSX2, GTF2I, H2AC16, HAND1, HAND2, HAS2, HCN1, HCN2, HCN4, HELT, HES2, HES4, HES5, HHEX, HHIP, HIC1, HLF, HMGA1, HMX1, HMX2, HMX3, HNF1B, HNRNPF, HNRNPH1, HOXA1, HOXA11, HOXA2, HOXA4, HOXA5, HOXA9, HOXB4, HOXB5, HOXB7, HOXC10, HOXC12, HOXC5, HOXD1, HOXD12, HOXD13, HOXD3, HOXD4, HOXD8, HOXD9, HR, HRAS, HS3ST1, HS3ST3A1, HS3ST3B1, HS3ST4, HSF4, HSPA2, HSPB6, HTR1A, ICAM1, ICAM5, ICOSLG, ID4, IFNL4, IGF2, IGF2BP1, IGF2BP2, IGF2BP3, IGFBP3, IHH, IL11, INHBB, INSM2, IRF2BP2, IRF4, IRX1, IRX2, IRX3, IRX4, IRX5, ISL2, ISLR2, ISM1, ITPRIPL2, JAG2, JMJD8, JUN, JUNB, KAZALD1, KCNA1, KCNB1, KCNC3, KCNC4, KCNG3, KCNH3, KCNJ3, KCNK12, KCNK13, KCNK4, KCNK9, KCNN2, KCNQ3, KCNQ4, KCNQ5, KCTD1, KCTD11, KCTD15, KCTD8, KDM2A, KDM2B, KHDRBS3, KIAA1217, KL, KLF11, KLF12, KLF3, KLF4, KLHL17, KMT2B, KREMEN1, LAMA5, LARGE2, LBH, LBX1, LBX2, LHX1, LHX2, LHX5, LHX6, LHX9, LIMD2, LINGO2, LMF1, LMTK1, LMX1A, LMX1B, LOXL1, LRAT, LRATD1, LRATD2, LRFN5, LRRC1, LRRC4, LRRC56, LRRN1, LRRTM1, LSR, LTK, LVRN, LYPD1, MAD2L2, MADCAM1, MAFA, MAFB, MAGI2, MAN1B1, MAP3K21, MAPK11, MAPK8IP2, MARCKS, MDFI, MED12L, MED16, MEGF8, MEIS1, MELTF, MEOX2, MEX3B, MGA, MKX, MLNR, MMD2, MMP25, MNX1, MOB3A, MOCOS, MOV10L1, MRPS34, MRPS6, MSC, MTA3, MUC6, MYC, MYD88, MYO10, MYO15B, MYO1C, MYOD1, MYPOP, MYRIP, NAAA, NAGS, NALF1, NBL1, NCR3LG1, NDNF, NDRG2, NECTIN3, NEFH, NEFL, NEFM, NETO1, NEUROG2, NEUROG3, NGFR, NKAIN4, NKX2-1, NKX2-2, NKX2-3, NKX2-4, NKX2-5, NKX2-6, NKX2-8, NKX3-2, NKX6-1, NKX6-2, NME3, NOL4, NOTCH1, NOTUM, NOVA1, NPAS2, NPBWR1, NPM2, NPNT, NPR3, NPTX1, NPTX2, NPY, NR1H2, NR2E1, NR2F2, NR2F6, NR5A1, NR5A2, NRG3, NRN1, NSD1, NTF3, NTM, NTN1, NTN4, NTRK1, NTRK3, NWD2, NXNL2, NXPH1, OLIG2, OLIG3, ONECUT1, ONECUT2, ONECUT3, OTP, OTX1, OTX2, OVOL1, OVOL2, PANX2, PATZ1, PAWR, PAX1, PAX2, PAX3, PAX6, PAX7, PAX9, PCDH10, PCDH17, PCDH7, PCDH8, PCDHGC3, PCED1B, PCSK1, PCSK2, PCSK5, PDE10A, PDE4A, PDGFA, PDGFRA, PDX1, PDZRN4, PEAR1, PENK, PFKP, PFN1, PGAP6, PGGHG, PHOX2A, PHOX2B, PHPT1, PHYHIPL, PIEZO2, PITX2, PIWIL1, PLCB4, PLPPR1, PLXDC2, PLXNC1, PLXND1, PNMA2, PODN, POFUT2, POU3F1, POU3F3, POU4F1, POU4F2, POU4F3, PPARGC1B, PPM1N, PPP1R3G, PRDM12, PRDM14, PRDM16, PRDM8, PRKCB, PRKCZ, PRLHR, PROB1, PROM1, PRR18, PRR23B, PRR35, PRRX2, PTF1A, PTGER4, PTMA, PTPN3, PTPRN2, PTTG1IP, PWWP2B, PXDC1, PXDN, PYY, RAB11FIP3, RAB11FIP4, RAI1, RALYL, RASD1, RASEF, RASGRP2, RASSF10, RAX, RBFOX1, RBMXL2, RCN1, RCOR2, RFPL2, RFX4, RGL3, RGMA, RGPD8, RGS20, RGS9BP, RHBDL1, RHEB, RHOB, RIMBP2, RIMS2, RIPK4, RIPOR1, RIPPLY3, ROR2, RPL10A, RPL36, RPP25, RSPO2, RSPO3, RTKN, RTN2, RTN4RL1, RUNX1, RUNX2, RUNX3, SALL1, SALL3, SARM1, SATB1, SCARF2, SCGB3A1, SCRIB, SECTM1, SEL1L2, SEMA4B, SEMA5A, SETBP1, SETX, SFMBT2, SFRP1, SHC2, SHH, SHISA2, SHISA3, SHISA6, SHISA8, SHISA9, SHOX2, SIM1, SIM2, SIX1, SIX2, SIX3, SIX4, SIX6, SKI, SKOR2, SLC16A11, SLC16A3, SLC16A8, SLC18A3, SLC1A4, SLC30A3, SLC32A1, SLC35D3, SLC38A1, SLC4A11, SLC5A3, SLC6A15, SLC6A3, SLC9A3, SLIT2, SLIT3, SLITRK1, SLITRK3, SLITRK5, SNAP25, SNTG2, SOCS1, SORBS3, SORCS3, SOWAHB, SOWAHC, SOX1, SOX10, SOX11, SOX14, SOX17, SOX18, SOX2, SOX21, SOX6, SOX7, SOX8, SOX9, SP5, SP8, SP9, SPHK1, SPHKAP, SPMAP1, SPOCK2, SPON2, SPRY4, SRRM4, SSBP2, SSTR1, ST3GAL1, ST6GAL2, ST8SIA3, STAC2, STIP1, STK3, STK32C, SV2C, SYNGR3, SYT10, SYT6, TAC1, TBKBP1, TBR1, TBX1, TBX18, TBX2, TBX20, TBX3, TBX4, TBX5, TBXT, TCERG1L, TCF24, TENM4, TENT5A, TFAP2A, TFAP2B, TFAP2C, TGFBR3L, THBD, TIGD5, TLE1, TLE4, TLX2, TLX3, TMC6, TMEFF2, TMEM121B, TMEM132C, TMEM132D, TMEM132E, TMEM167B, TMEM176A, TMEM176B, TMEM178B, TMEM200B, TMEM233, TMEM238, TMTC1, TMTC2, TOX, TP73, TPBG, TRABD, TRH, TRHDE, TRIL, TRIM47, TRIM67, TRIM71, TSPEAR, TUBB2B, TWIST1, TWIST2, TYMP, UAP1L1, UBALD1, UCN, UNC5C, UNC5D, UNCX, UST, UTF1, VAX1, VAX2, VENTX, VGF, VLDLR, VPS9D1, VSNL1, VSTM2B, VSX1, VSX2, VTN, VWC2, VWCE, WDR81, WDR97, WNT1, WNT11, WNT2, WNT3A, WNT6, WNT7B, WRAP73, XKR4, XYLT1, ZAR1, ZCCHC14, ZFHX4, ZFP36L2, ZFPM2, ZIC1, ZIC2, ZIC4, ZMYM2, ZMYM5, ZNF276, ZNF423, ZNF462, ZNF516, ZNF569, ZNF570, ZNF580, ZNF597, ZNF703, ZNF710
Column: 40478_2025_2173_MOESM10_ESM.xlsx-Overlap-all-samples-Unnamed_2

Paper: PMC12821819 (part 5 of 6)
